Gene lists read by software from the paper's tables and supplementary files (Rummagene). Names were converted to human gene symbols, whatever the organism studied; row order is not kept.

Genes (23): AGO1 ANGPT2 ASB16 ASTN2 CDIN1 CHDH DLK1 DYNLT5 EIF2D FITM1 FLRT2 GLRA2 GLUL MARCHF8 MLIP PPARG RNF152 SNF8 SP3 TNRC6B USO1 ZFP3 ZNF652
Column: mmc1.pdf-3-Off-targets

Paper: PMC12048806
